Gene lists read by software from the paper's tables and supplementary files (Rummagene). Names were converted to human gene symbols, whatever the organism studied; row order is not kept.

Genes (10): CCR7, CTLA4, C11orf65, TIGIT, CCR2, CCR5, CXCR3, HAVCR2, LAG3, ICOS
Column: jci-133-153733-s012.xlsx-Related_to_Figure_7D-Percent_Positive_events
Caption: Supplemental table 6

Genes (9): CCR5, CXCR3, CTLA4, CCR2, LAG3, CCR7, TIGIT, ICOS, HAVCR2
Column: jci-133-153733-s012.xlsx-Related_to_Figure_7E-Unnamed_0
Caption: Supplemental table 6

Paper: PMC9797345
